Paper: PMC3755490
Source: Rummagene, which extracts columns of genes from supplementary tables. Genes are given as human symbols even where the study used another organism, and not in the table's order.

Column: NIHMS278279-supplement-6.xls-Supplementary_Table_3_txt-Supplementary_Table_3; NIHMS278279-supplement-8.xls-DWD_Std_GSE15741_microdissected-Supplementary_Table_5
Caption: up to three subtypes (cophenetic coefficient >0.99; Supplementary Figs. 1, 2a and Supplementary Tables 1–**3**)
Genes (62): AGR2, AHNAK2, AIM2, ATP10B, CALHM6, CAPN8, CAV1, CEACAM5, CEACAM6, CEL, CELA2B, CELA3A, CELA3B, CFTR, CKS2, CLPS, CPB1, CTRB2, ELF3, ERBB3, FERMT1, FOXQ1, FXYD3, GP2, GPM6B, GPRC5A, GPX2, HK2, HMMR, KRT14, LGALS4, LOX, MUC13, NT5E, PAPPA, PHLDA1, PLA2G1B, PLS1, PMAIP1, PNLIP, PNLIPRP2, PRSS1, PRSS2, REG1A, REG1B, REG3A, S100A2, S100P, SDR16C5, SLC16A1, SLC2A3, SLC3A1, SLC4A4, SLC5A3, SPINK1, ST6GALNAC1, TFF1, TFF3, TMEM45B, TOX3, TSPAN8, TWIST1

Column: NIHMS278279-supplement-4.xls-Variable_genes_UCSF_tumors-Supplementary_Table_1a
Caption: analysis supported up to three subtypes (cophenetic coefficient >0.99; Supplementary Figs. 1, 2a and **Supplementary Tables 1**)
Genes (849): A2M, ABAT, ABCC3, ABCG1, ABI3BP, ABRACL, ACACB, ACBD5, ACE2, ACTG1, ACTR2, ACTR3, ADAM28, ADAM9, ADD3, ADGRG6, ADRB1, ADTRP, AGR2, AHNAK2, AHR, AIM2, AKR1C1, AKR1C2, AKR1C3, ALCAM, ALDOB, ALOX5, AMIGO2, AMY1A, ANAPC16, ANG, ANK3, ANKRD22, ANKRD36B, ANLN, ANO1, ANPEP, ANTXR1, ANXA10, ANXA4, AP1S3, APOBEC3B, AQP3, AREG, ARHGAP29, ARHGAP5, ARID4B, ARL14, ARL6IP1, ARRB1, ARX, ASPH, ASPN, ATG12, ATG5, ATP10B, ATP11A, ATP1B1, ATP5F1C, ATP5PB, ATP5PO, ATP6V1C2, ATP8A1, ATP8B1, AURKA, AXDND1, AZGP1, AZIN1, B2M, B4GALT5, BAG1, BCAS1, BCAT1, BCL10, BCL11A, BCL2L1, BCLAF1, BECN1, BEX1, BEX2, BEX5, BLNK, BMP2, BNIP3, BPNT1, BTG1, BTN3A3, BTNL9, C16orf54, C19orf33, C1orf116, C6orf141, C7, CA12, CA13, CA2, CACNA1A, CALD1, CALHM6, CAMK2N1, CAPN6, CAPN8, CAPRIN1, CARD10, CAV1, CAV2, CCDC6, CCN1, CCNB1, CCNG1, CCNG2, CCT3, CCT8, CD24, CD2AP, CD46, CD55, CD9, CDC42EP5, CDCA7, CDH1, CDH17, CDH2, CDK6, CDKN2A, CDS1, CEACAM1, CEACAM5, CEACAM6, CEACAM7, CEL, CELA1, CELA2B, CELA3A, CELA3B, CELF4, CEMIP, CES2, CFC1, CFH, CFTR, CHD2, CHGA, CHGB, CHMP2B, CHMP4C, CHMP5, CHRM3, CKLF, CKS2, CLCA1, CLCN3, CLDN18, CLDN2, CLDN23, CLIC5, CLINT1, CLPS, CLTC, CLU, CMBL, CMPK1, CNBP, CNIH4, COL11A1, COL12A1, COL15A1, COL1A1, COL1A2, COL27A1, COL3A1, COL4A1, COL4A3, COL5A1, COL5A2, COL6A3, COX6C, COXFA4L3, CP, CPB1, CPE, CPS1, CRIP1, CRISP3, CRYZ, CSPG4, CSPP1, CST4, CSTA, CSTB, CT55, CTBP1, CTHRC1, CTRB1, CTRB2, CTSC, CTSE, CTTN, CXCL14, CXCL3, CXCL5, CXCL8, CXCR4, CYCS, CYP1B1, CYP2B6, CYP2C18, CYP4F3, CYP51A1, DCBLD1, DCN, DDAH1, DDIT4, DDX3Y, DDX5, DDX60, DEFB1, DEPTOR, DGKQ, DHRS9, DIO2, DKK1, DKK3, DMBT1, DMD, DNAJB4, DNAJC12, DNM3, DOK7, DPT, DPYSL2, DSEL, DSG2, DUOX2, DUSP1, DUSP4, DUSP6, ECT2, EDNRA, EEF1A1, EFCAB14, EFNA1, EFNB2, EGLN3, EGR4, EHF, ELF3, ELOC, ELOVL6, EMP1, ENPP2, ENPP4, ENSA, EPB41L4B, EPCAM, EPN3, EPPK1, ERBB3, ERBIN, ERICH5, ERLIN2, ERRFI1, ESRP1, ETNK1, EZR, F11R, F2RL1, F5, FAM107B, FAM133A, FAM13A, FAM149A, FAM3B, FAM3C, FBXO32, FCGBP, FDFT1, FERMT1, FGD2, FGFR2, FGFR3, FKBP11, FKBP1B, FKBP5, FLRT3, FMO5, FN1, FNBP1L, FOXA2, FOXC1, FOXO3, FOXO6, FOXQ1, FRAS1, FRMD6, FXYD3, G3BP2, GABRP, GALC, GALNT12, GALNT16, GALNT3, GALNT4, GALNT7, GAS1, GATA3, GATA6, GATM, GBP1, GBP3, GC, GCG, GCH1, GDA, GFPT1, GHITM, GJA1, GJB2, GNAS, GOLIM4, GOLM1, GORASP2, GP2, GPM6B, GPR137B, GPR160, GPRC5A, GPX2, GRTP1, GSTA2, H2AC6, H2AZ1, H2BC12, H3-3A, HADH, HBA1, HDAC1, HEPH, HES1, HK2, HLA-B, HLA-C, HLA-DPA1, HLA-DQA1, HLA-DQB1, HMGB2, HMGCR, HMGCS1, HMMR, HNRNPA2B1, HNRNPH1, HNRNPK, HNRNPM, HNRNPR, HOXA3, HOXB3, HOXC10, HOXC6, HOXC9, HPGD, HS3ST1, HS3ST3A1, HS6ST2, HSD17B11, HSP90AA1, HSPA1A, HSPA1B, HSPH1, HTATIP2, IAPP, ID4, IDH1, IER3, IFIT3, IFITM2, IFNGR1, IFT80, IGF2BP3, IGFBP3, IGL, IKBKB, IL7R, INAVA, INS, INSIG1, INSR, IPCEF1, IRAK2, IRS1, IRX3, ISL1, ISM1, ITGA2, ITGB1, ITGB6, ITGBL1, JADE1, JCHAIN, JPH1, KANK4, KCNE3, KCNJ15, KCNK1, KITLG, KLF2, KLF4, KLHL23, KLHL6, KLHL7, KLK7, KPNA2, KPNA3, KRAS, KRT14, KRT20, KRT6B, L1CAM, LACTB2, LAMC2, LAMTOR5, LAPTM4B, LCN2, LCORL, LDHA, LDHB, LGALS4, LGMN, LGR4, LIMA1, LIMK2, LMCD1, LNX1, LOX, LRATD2, LRBA, LRP6, LRRFIP1, LTBP1, LUM, LY75, LYZ, MAB21L2, MACROD2, MAFF, MAL2, MANSC1, MAP1B, MAP2, MAP7, MARCKS, MARCKSL1, MECOM, MEIS2, MKRN1, MMADHC, MMP1, MMP12, MMP2, MMP7, MPZL2, MRPL43, MSMO1, MT-CO1, MT-CO2, MT-ND2, MT1H, MT1X, MT2A, MTDH, MTHFD2, MTRR, MUC1, MUC13, MUC20, MUC3B, MUC4, MUCL3, MX2, MYBPC1, MYLK, MYO6, MYOM1, NACA, NAMPT, NAP1L1, NBR1, NCOA7, NDFIP2, NDUFB2, NEBL, NET1, NEUROD1, NFIB, NGRN, NIBAN1, NKX2-2, NLRC5, NME7, NMT2, NNMT, NPC2, NPR3, NPTN, NRG1, NT5DC1, NT5E, NTN4, NUAK1, NUCB2, NUDT4, NUSAP1, ODAD1, OLFM4, ONECUT2, OSBPL8, P4HA1, PABIR2, PABPC1, PAM, PAPOLA, PAPPA, PAX6, PBLD, PCDH7, PCDHB16, PCDHB5, PCLAF, PCMTD1, PCSK2, PCSK5, PDK4, PDLIM4, PDP1, PERP, PGCKA1, PGGHG, PGK1, PHLDA1, PHLDA2, PIGR, PLA2G1B, PLAC8, PLAG1, PLAT, PLCB1, PLEKHA6, PLEKHS1, PLN, PLOD2, PLPP5, PLS1, PMAIP1, PMEPA1, PNISR, PNLIP, PNLIPRP2, PNN, PNPLA3, PNPLA8, POSTN, POU2AF1, POU2F3, PPA1, PPFIBP1, PPIA, PPP1R9A, PPP2CB, PPP2R2C, PPY, PRELID3B, PRKCI, PROM1, PROM2, PRR5, PRSS2, PRSS23, PSCA, PTCH1, PTGES3, PTGR1, PTGS2, PTK2, PTN, PTP4A2, PTP4A3, PTPRO, PTPRR, QPCT, RAB11FIP1, RAB27B, RAB7A, RAC1, RACGAP1, RALGAPA2, RAPH1, RARRES1, RASEF, RASGRP1, RASSF6, RBM47, RBPMS, RECQL, REG1A, REG1B, REG3A, REG4, RETREG1, RFK, RGS2, RHEB, RHOB, RHPN2, RNF103, RNF128, RNF183, RORC, RPL10A, RPL15, RPL17, RPL22L1, RPL23, RPL27A, RPL28, RPL30, RPL31, RPL35A, RPL37A, RPL7, RPLP0, RPLP1, RPS12, RPS15A, RPS16, RPS18, RPS19, RPS21, RPS23, RPS26, RPS3, RPS3A, RPS4Y1, RREB1, RRM2, RSL24D1, RTN1, RTN4, S100A2, S100A4, S100A6, S100P, SAMD12, SAMD9, SAMHD1, SARAF, SAT1, SCD, SCG5, SCIN, SCNN1A, SCOC, SDCBP, SDR16C5, SEC31A, SEC61G, SEC62, SELENOP, SEMA3F, SEMA6A, SERPINA1, SERPINA3, SERPINB6, SERPINB9, SERPINE2, SFN, SFRP2, SFTA2, SGPP2, SH3RF1, SHROOM3, SKAP2, SLC12A2, SLC16A1, SLC16A7, SLC20A1, SLC22A23, SLC25A3, SLC26A9, SLC2A1, SLC2A3, SLC30A8, SLC35A1, SLC38A1, SLC38A2, SLC39A14, SLC3A1, SLC40A1, SLC4A11, SLC4A4, SLC5A3, SLC60A1, SLC6A14, SLC6A6, SLC7A11, SLIRP, SLITRK6, SMC3, SNAI2, SNAP23, SNAPC1, SNRPE, SNRPG, SNRPN, SNX3, SOD2, SORBS2, SORD, SORL1, SOX4, SOX7, SPANXA1, SPARC, SPCS1, SPCS2, SPIN4, SPINK1, SPON1, SPP1, SPRR1A, SPRR1B, SPTBN1, SRD5A1, SRGN, SST, ST6GALNAC1, STAT1, STAU1, STEAP4, STK39, STOX2, STYK1, SULF1, SULT1C2, SUN1, SYBU, SYNPO2, SYT13, SYTL2, SYTL5, TAC1, TACSTD2, TAF9B, TBC1D30, TC2N, TCEA3, TCEAL2, TCF7L2, TCIM, TDRD9, TENT5C, TFAP2A, TFF1, TFF2, TFF3, TFPI, TFRC, TGFBR1, TGFBR3, THBS2, TIPARP, TJP2, TM4SF1, TM4SF20, TMC5, TMCC3, TMEM14A, TMEM163, TMEM165, TMEM200A, TMEM45A, TMEM45B, TMEM47, TMEM69, TMEM97, TMPRSS3, TMSB4X, TMT1A, TMTC1, TNFRSF10B, TNFRSF11A, TNFSF10, TOB1, TOP2A, TOX3, TP53INP1, TPD52, TPM1, TPM4, TPT1, TRAM1, TRNP1, TSPAN3, TSPAN8, TTK, TVP23B, TWF1, TWIST1, TXN, TXNIP, UBD, UBE3B, UBR1, UCP2, UGCG, UGT2B15, UNC5A, UNC5B, UNC5CL, UPK1B, UQCRH, USO1, VAV3, VCAM1, VCAN, VGLL3, VSIG1, VSIG2, WDR72, WLS, WNT5A, WTAP, WWP1, XAF1, XDH, XPO1, YBX1, YWHAZ, ZBTB20, ZC3H12C, ZDHHC11, ZDHHC2, ZEB1, ZFP36L2, ZNF117, ZNF503, ZNF793, ZNF83, ZRANB2, ZWINT

Column: NIHMS278279-supplement-4.xls-Variable_genes_Badea_et_al-Supplementary_Table_1b
Caption: analysis supported up to three subtypes (cophenetic coefficient >0.99; Supplementary Figs. 1, 2a and **Supplementary Tables 1**)
Genes (1600): A1CF, AADAC, ABAT, ABCA6, ABCA8, ABCA9, ABCB1, ABCC3, ABCC8, ABCC9, ABHD17C, ABI3BP, ACADL, ACE2, ACKR1, ACSL5, ACSM3, ACTA2, ACTC1, ACTG2, ADAM12, ADAM9, ADAMDEC1, ADAMTS1, ADAMTS12, ADAMTS5, ADAMTS6, ADAMTS9, ADAMTSL3, ADCYAP1, ADGRD1, ADGRE2, ADGRF1, ADGRG6, ADGRG7, ADH1B, ADH1C, ADH4, ADIPOQ, ADIRF, ADM, ADRA2A, ADRB2, ADTRP, AFF3, AGR2, AGR3, AGT, AGTR1, AHNAK2, AIF1L, AIM2, AKAP12, AKAP19, AKAP7, AKR1B10, AKR1C3, ALB, ALDH1A1, ALDH1L2, ALDOA, ALDOB, ALKAL2, ALPK1, ALPK2, AMBP, AMFR, AMPD1, ANGPT1, ANGPT2, ANGPTL1, ANGPTL4, ANK2, ANKRD22, ANKRD28, ANKRD29, ANKRD40CL, ANLN, ANO1, ANPEP, ANTXR1, ANXA1, ANXA10, ANXA13, ANXA3, ANXA4, ANXA9, AOX1, AP1S3, APCS, APOB, APOBEC1, APOBEC3A, APOBEC3B, APOC1, APOD, APOE, APOH, APOLD1, AQP1, AQP3, AQP8, AQP9, ARC, AREG, ARFGEF3, ARHGAP15, ARHGEF26, ARHGEF28, ARHGEF7, ARL11, ARL14, ARSL, ART4, ARX, ASPA, ASPHD2, ASPM, ATF3, ATP10B, ATP1A2, ATP2C2, AURKA, AZGP1, BACE1, BAIAP2L1, BANK1, BCAS1, BCAT1, BCHE, BCL11A, BCL11B, BCL2A1, BCL2L14, BCL2L15, BEX1, BEX2, BEX5, BHLHE22, BHLHE40, BHLHE41, BIK, BMAL2, BMPR1B, BNIP3, BOC, BOD1L1, BPIFB1, BSPRY, BTG2, BTNL9, BUB1, BUB1B, C11orf52, C16orf54, C16orf89, C17orf78, C19orf33, C1GALT1, C1QA, C1QTNF3, C1QTNF7, C1orf116, C2CD4A, C3, C4BPA, C4BPB, C5, C5AR1, C5orf46, C6, C6orf141, C6orf58, C7, C9orf152, CA12, CA2, CA4, CA9, CAB39L, CACNA1D, CADPS, CALB1, CALB2, CALHM6, CALML4, CAPN6, CAPN8, CAPN9, CATSPERB, CAV1, CAVIN2, CBLN4, CBS, CCDC186, CCDC198, CCDC80, CCL11, CCL13, CCL17, CCL18, CCL19, CCL2, CCL20, CCL21, CCL25, CCL28, CCL4, CCL5, CCL7, CCL8, CCM2L, CCN1, CCN5, CCN6, CCNA2, CCNB1, CCNB2, CCND1, CCR1, CCR2, CCR6, CCR7, CD163, CD163L1, CD19, CD1E, CD2, CD209, CD24, CD247, CD27, CD28, CD300A, CD36, CD37, CD3D, CD44, CD48, CD52, CD53, CD55, CD5L, CD69, CD79A, CD80, CD8A, CDA, CDC20, CDC42, CDC42BPA, CDC42EP5, CDC42SE2, CDC6, CDC7, CDCA3, CDCA7, CDCP1, CDH1, CDH11, CDH13, CDH17, CDH19, CDH3, CDHR2, CDKN2A, CDKN2B, CDKN3, CDO1, CDON, CDS1, CEACAM1, CEACAM5, CEACAM6, CEACAM7, CEL, CELA2B, CELA3A, CELA3B, CELF2, CEMIP, CENPA, CENPK, CENPU, CEP55, CETP, CFD, CFP, CFTR, CGN, CGNL1, CHEK1, CHGA, CHGB, CHI3L1, CHL1, CHMP4C, CHRDL1, CHRM3, CHST4, CHST9, CILP, CILP2, CKS2, CLC, CLCA1, CLCA2, CLDN1, CLDN10, CLDN11, CLDN18, CLDN2, CLDN23, CLDN3, CLDN4, CLEC10A, CLEC2B, CLEC2D, CLEC3B, CLEC4G, CLEC4M, CLEC5A, CLEC7A, CLIC3, CLIC5, CLIC6, CLK4, CLPS, CLRN3, CLTRN, CLU, CNIH3, CNN1, CNR1, CNTN1, CNTN3, COA1, COBL, COCH, COL10A1, COL11A1, COL12A1, COL14A1, COL17A1, COL1A1, COL21A1, COL3A1, COL4A3, COL4A4, COL8A1, COLEC11, COLEC12, COLGALT2, COMP, CORIN, CORO1A, CORO2A, COXFA4L3, CP, CPA1, CPA2, CPA3, CPB1, CPS1, CPXM1, CR1, CR2, CRABP2, CRACD, CREB5, CRH, CRISP3, CRISPLD1, CRP, CRTAM, CRYBA2, CSF2RB, CST1, CST2, CST4, CST6, CST7, CSTA, CT83, CTLA4, CTNND2, CTRB2, CTRC, CTRL, CTSE, CTSG, CTTN, CUZD1, CX3CR1, CXADR, CXCL1, CXCL10, CXCL11, CXCL12, CXCL13, CXCL14, CXCL17, CXCL2, CXCL3, CXCL5, CXCL6, CXCL8, CXCL9, CXCR2, CXCR4, CYB5B, CYBB, CYP1B1, CYP24A1, CYP2C18, CYP2C9, CYP2S1, CYP3A4, CYP3A5, CYP4F3, CYP4X1, DACH1, DAPL1, DCBLD2, DCDC2, DCLK1, DDC, DDX17, DDX3Y, DEFA5, DEFA6, DEFB1, DEPDC1, DEPDC1B, DES, DHRS11, DHRS2, DHRS9, DIO2, DIRAS3, DKK1, DKK2, DLGAP5, DLK1, DMBT1, DMD, DNAJC12, DNAJC3, DNASE1, DNASE1L3, DPEP1, DPT, DSC2, DSG2, DSG3, DSP, DST, DTL, DUOX2, DUSP1, DUSP2, DUSP5, E2F7, E2F8, EBF1, EBF2, EBF3, ECM2, ECRG4, ECT2, EDN3, EDNRB, EFNA1, EFNA5, EGF, EGFL6, EGLN3, EGR1, EGR3, EHF, EIF1AY, EIF5A, ELAPOR1, ELF3, ELN, ELOVL6, ELOVL7, EMCN, EMP1, ENC1, ENO2, ENPP5, EOMES, EPB41L4B, EPB41L5, EPCAM, EPHA2, EPHA3, EPHA4, EPHX4, EPN3, EPPK1, EPS8L1, EPS8L3, EPYC, ERAP1, ERAP2, ERBB3, EREG, ERICH5, ERO1A, ERO1B, ERP27, ESM1, ESRP1, ESRRG, ETV1, EXPH5, F13A1, F2RL1, F2RL2, F5, FA2H, FABP1, FABP4, FAM107A, FAM110C, FAM149A, FAM20A, FAM20B, FAM3B, FAM3D, FAM43A, FANCI, FBLN1, FBLN5, FBP1, FBXO32, FCER1A, FCGR2B, FCGR3B, FCMR, FCN1, FCRL1, FCRL2, FCRL3, FCRL5, FCRLA, FDCSP, FERMT1, FGA, FGB, FGD6, FGF13, FGF19, FGF7, FGF9, FGFBP1, FGFR1, FGFR2, FGFR3, FGG, FGL1, FHL1, FHL5, FILIP1, FKBP5, FLRT2, FLRT3, FMNL2, FMO2, FMO3, FMO5, FN1, FNDC1, FOLH1, FOLR1, FOLR2, FOS, FOSB, FOSL1, FOXA2, FOXA3, FOXD1, FOXF1, FOXF2, FOXL1, FOXQ1, FPR2, FRAS1, FREM1, FREM2, FRZB, FST, FUT2, FUT3, FUT9, FXYD1, FXYD2, FXYD3, FYB1, FYB2, FZD5, G0S2, G2E3, G6PC2, GABRB3, GABRP, GAD2, GALNT15, GALNT3, GALNT5, GAP43, GAPT, GAS1, GAS2, GATA4, GATM, GBA3, GBP1, GBP3, GBP5, GC, GCG, GCNT1, GCNT3, GDA, GDF15, GFRA1, GGTA1, GHR, GHRL, GIMAP1, GIMAP6, GIMAP7, GIMAP8, GINS1, GIP, GIPC2, GJB2, GJB6, GLDN, GLRB, GLUL, GMDS, GNAS, GNLY, GNMT, GP2, GPC3, GPHA2, GPM6A, GPM6B, GPNMB, GPR171, GPR18, GPR39, GPR87, GPRC5A, GPT2, GPX2, GPX3, GRB14, GREM1, GRHL1, GRIA2, GRP, GRTP1, GSTT1, GUCA1C, GZMA, GZMB, GZMH, GZMK, H1-2, H2BC21, H2BC5, H2BC9, HABP2, HAPLN1, HAS1, HAS2, HAS3, HAVCR1, HBB, HBEGF, HECTD1, HELLS, HEPACAM2, HEPH, HGD, HGF, HHLA2, HILPDA, HK2, HKDC1, HLA-DOB, HLA-DQA1, HLA-DQB1, HLA-DRB4, HLF, HMCN1, HMGA1, HMGA2, HMGCS2, HMMR, HMOX1, HNF4G, HNRNPU, HOGA1, HOMER2, HOOK1, HOPX, HOXA10, HOXA13, HOXB7, HOXC10, HOXC6, HPGD, HPN, HRH1, HS3ST1, HS3ST2, HS3ST3A1, HS6ST2, HSD17B2, HSD17B6, HSPB8, HSPD1, HTR2B, HTRA4, IAPP, IBSP, ID1, ID4, IDO1, IFI27, IFI44, IFI44L, IFI6, IFIT1, IFIT3, IGDCC4, IGF1, IGF2BP3, IGFBP1, IGFBP2, IGFBP3, IGFBP6, IGFL1, IGL, IGSF10, IGSF6, IKZF1, IL13RA2, IL17RB, IL18RAP, IL1A, IL1B, IL1R2, IL1RAP, IL1RN, IL20RA, IL20RB, IL22RA1, IL2RA, IL2RB, IL33, IL6, IL7, IL7R, IMPA2, INAVA, INHBA, INO80D, INPP4B, INS, INSM1, IQGAP1, IRAG1, IRF6, IRX2, IRX3, ISL1, ISLR, ISM1, ISX, ITGA2, ITGA3, ITGA4, ITGA8, ITGA9, ITGAL, ITGB4, ITGB6, ITGBL1, ITIH2, ITIH3, ITIH4, ITIH5, ITK, ITLN1, ITM2A, ITPRID2, JAM2, JCHAIN, KANK4, KANSL1, KCNE3, KCNJ15, KCNJ16, KCNJ2, KCNK1, KCNK3, KCNK5, KCNN4, KCNS3, KCTD14, KDM5D, KIF11, KIF14, KIF18B, KIF23, KLF2, KLF4, KLF5, KLHDC10, KLHDC7B, KLHL14, KLK1, KLK10, KLK11, KLK6, KLK7, KLK8, KLRB1, KLRF1, KLRG1, KLRK1, KMO, KNL1, KRT13, KRT14, KRT15, KRT16, KRT17, KRT18, KRT19, KRT20, KRT23, KRT5, KRT6A, KRT6B, KRT7, KRT8, KRT80, KRTCAP3, KYNU, LAMA2, LAMA3, LAMB3, LAMC2, LAMP3, LAMP5, LCK, LCN2, LDB3, LEF1, LEFTY1, LEMD1, LEPR, LETM2, LGALS2, LGALS4, LGR4, LGR5, LIFR, LILRB1, LILRB2, LILRB5, LIMA1, LIMS3, LIPH, LMCD1, LMO3, LMO7, LMOD1, LNX1, LONRF2, LOX, LOXL2, LPGAT1, LPL, LRATD1, LRCH1, LRRC15, LRRC17, LRRC31, LRRC66, LRRC70, LRRN1, LRRN4CL, LSR, LTB, LTF, LY6D, LY75, LY9, LYPD1, LYVE1, LYZ, MAB21L2, MACC1, MACROD2, MAD2L1, MAF, MAL2, MALL, MAMDC2, MAP2, MARCO, MARVELD2, MATN3, MBOAT2, MCEMP1, MCL1, MCOLN3, MECOM, MEDAG, MELK, MELTF, MEOX1, MEOX2, MEP1A, MET, MFAP4, MFAP5, MGP, MIA, MKI67, MLPH, MME, MMP1, MMP10, MMP11, MMP12, MMP19, MMP28, MMP3, MMP7, MMP9, MMRN1, MN1, MOCOS, MOGAT1, MOXD1, MPEG1, MPZL2, MRAP2, MRGPRF, MRGPRX3, MS4A1, MS4A4A, MS4A7, MS4A8, MSLN, MSMB, MST1R, MT1F, MT1G, MT1M, MTTP, MTUS2, MUC1, MUC13, MUC15, MUC16, MUC17, MUC20, MUC4, MUC5AC, MUC5B, MUC6, MUCL3, MUSTN1, MX1, MXD1, MYB, MYBL1, MYBPC1, MYEOV, MYH11, MYO1A, MYO5B, MYO6, MYOCD, MYRF, NALCN, NAMPT, NANOS1, NAV3, NCAM1, NCAPG, NDNF, NEB, NEBL, NEGR1, NEK2, NETO2, NEURL3, NEUROD1, NFASC, NFAT5, NFATC1, NFATC2, NFIA, NHS, NIPBL, NKG7, NKX2-2, NKX2-3, NLGN4X, NLRC3, NLRP2, NMU, NOX1, NOX4, NPC1L1, NPNT, NPR3, NPTX2, NPY1R, NQO1, NR1H4, NR1I2, NR2F1, NR4A1, NR4A2, NR4A3, NR5A2, NRCAM, NRIP3, NRK, NRN1, NSUN7, NT5E, NTM, NTN4, NTRK2, NTRK3, NTS, NUCB2, NUF2, NUMA1, NUSAP1, NXF3, OAS1, OCIAD2, OCLN, ODAM, OGN, OLFM1, OLFM4, OLR1, OMD, ONECUT2, ORM1, OSBPL8, OSR1, OSR2, OXTR, P2RX1, P2RX5, P2RY10, P2RY12, P2RY13, P2RY14, PADI1, PAEP, PAH, PAIP2B, PAK3, PALM3, PAPLN, PAPPA, PAQR5, PARD6B, PAX6, PBK, PBLD, PCDH20, PCDH7, PCDH8, PCDH9, PCDHB14, PCDHB16, PCDHB5, PCK1, PCLAF, PCNX1, PCOLCE2, PCP4, PCSK1, PCSK1N, PCSK2, PCSK6, PDCD4, PDE1A, PDE2A, PDE4B, PDGFD, PDGFRL, PDIA2, PDK4, PDLIM3, PDZD2, PDZK1, PDZK1IP1, PDZRN4, PEG10, PENK, PERP, PGC, PGCKA1, PGM5, PGR, PHACTR1, PHACTR2, PHACTR3, PHLDA1, PHLDA2, PI15, PI3, PID1, PIGR, PIK3C2G, PIP5K1B, PITPNM3, PKHD1, PKIB, PLA1A, PLA2G10, PLA2G1B, PLA2G2A, PLA2G4A, PLA2G7, PLAC8, PLAU, PLCB4, PLCE1, PLCXD3, PLD1, PLEK, PLEK2, PLEKHA6, PLEKHB1, PLEKHH1, PLEKHS1, PLIN1, PLIN2, PLN, PLP1, PLPP4, PLS1, PM20D1, PMAIP1, PNLIP, PNLIPRP1, PNLIPRP2, PNMA8A, PODN, POF1B, POSTN, POU2AF1, POU2F3, PPARG, PPBP, PPP1R14A, PPP1R14C, PPP1R16B, PPP1R1B, PPP1R3C, PPP1R9A, PPP2R2C, PPY, PRC1, PRDM16, PRELP, PRF1, PRKCB, PROK2, PROM1, PROM2, PROX1, PRR15, PRR15L, PRR5L, PRRC2C, PRSS1, PRSS2, PRSS21, PRSS3, PRSS8, PSAT1, PSCA, PSPH, PTCH1, PTGDR, PTGDS, PTGES, PTGIS, PTGS2, PTHLH, PTK6, PTPRC, PTPRN2, PTPRR, PTTG1, PTX3, PVRIG, PWWP3B, PXDN, PYHIN1, RAB25, RAB26, RAB27B, RAC2, RAD51AP1, RALGAPA2, RAP1GAP, RASEF, RASSF6, RBP1, RBP2, RBP4, RBP7, RBPJL, RC3H1, REEP1, REG1A, REG1B, REG3A, REG3G, REG4, RERG, RERGL, RETREG1, RFX6, RGN, RGS1, RGS13, RGS18, RGS5, RHBDL2, RHOH, RHPN2, RIF1, RIPOR2, RIPOR3, RNASE1, RNF128, RNF183, RNF186, RORA, RPL39L, RPS4Y1, RRM2, RSAD2, RSPO3, RUNX1T1, RUNX3, RXFP1, S100A12, S100A14, S100A2, S100A6, S100A8, S100A9, S100B, S100P, SACK1A, SACK1D, SACK1H, SAMD3, SAMD5, SAMHD1, SBSPON, SCARA5, SCD, SCD5, SCEL, SCG2, SCG3, SCG5, SCGB2A1, SCGN, SCIN, SCML4, SCN3A, SCN7A, SCNN1A, SCRG1, SCTR, SCUBE2, SCUBE3, SDC1, SDCBP2, SDR16C5, SEL1L, SELE, SELL, SELP, SEMA6A, SERPINA1, SERPINA3, SERPINA4, SERPINA5, SERPINA6, SERPINB2, SERPINB3, SERPINB4, SERPINB5, SERPINB7, SERPINE1, SERPINI2, SFN, SFRP1, SFRP2, SFRP4, SFRP5, SFTA2, SGIP1, SGPP2, SH2D1A, SH3RF2, SHANK2, SHISA2, SI, SIGLEC1, SIM1, SIRAL2, SLAMF7, SLC11A1, SLC12A2, SLC12A8, SLC16A1, SLC16A10, SLC16A3, SLC16A4, SLC16A7, SLC16A9, SLC17A4, SLC19A2, SLC19A3, SLC1A1, SLC1A2, SLC22A3, SLC26A3, SLC26A9, SLC28A3, SLC2A1, SLC2A3, SLC2A5, SLC30A2, SLC30A8, SLC38A5, SLC3A1, SLC43A1, SLC44A3, SLC44A4, SLC44A5, SLC4A11, SLC4A4, SLC5A1, SLC5A3, SLC60A1, SLC6A14, SLC6A20, SLC6A8, SLC7A11, SLC7A2, SLC8A1, SLCO1B3, SLCO4A1, SLIT3, SLITRK6, SLN, SLPI, SMAD9, SMCHD1, SMOC2, SNAP25, SOD2, SORBS1, SORBS2, SORD, SOX11, SOX17, SOX2, SOX6, SOX7, SOX9, SPINK1, SPINK4, SPINK5, SPINT1, SPINT2, SPON1, SPP1, SPRR1A, SPRR1B, SPRR3, SPX, SRD5A1, SRGN, SRPX, SRSF11, SRSF6, SST, ST18, ST6GAL2, ST6GALNAC1, ST6GALNAC5, STAB2, STAP1, STAT1, STEAP4, STMN2, STX11, STXBP6, STYK1, SUCNR1, SUGCT, SULF1, SULT1C2, SULT1E1, SUSD5, SV2B, SVEP1, SYBU, SYCN, SYNC, SYNE1, SYNE3, SYNM, SYNPO2, SYT13, SYTL5, TAC1, TACSTD2, TAFA5, TAGAP, TCEA3, TCF21, TCL1A, TCN1, TDO2, TENM2, TENT5C, TESC, TEX11, TF, TFAP2A, TFF1, TFF2, TFF3, TFPI, TFPI2, TFRC, TGFA, TGFB2, TGFBR3, THBD, THBS1, THBS4, THEMIS, TIMD4, TINAG, TJP3, TK1, TLCD4, TLR8, TM4SF1, TM4SF20, TM4SF4, TM4SF5, TMC4, TMC5, TMED6, TMEM100, TMEM119, TMEM125, TMEM139, TMEM158, TMEM255A, TMEM45B, TMEM52, TMEM71, TMEM97, TMPRSS15, TMPRSS2, TMPRSS3, TMPRSS4, TMTC1, TNC, TNFAIP6, TNFRSF11A, TNFRSF11B, TNFRSF17, TNFRSF19, TNFSF11, TNFSF4, TNNC1, TNNT1, TOB1, TOM1L1, TOP2A, TOX3, TP63, TPM2, TPRG1, TPSAB1, TPSB2, TPST2, TPX2, TRAF3IP3, TRAT1, TREM1, TRHDE, TRIB1, TRIM29, TRIM31, TRIM59, TRIP13, TRNP1, TSHZ2, TSLP, TSPAN1, TSPAN2, TSPAN5, TSPAN7, TSPAN8, TTK, TTR, TUSC3, TWIST1, TWIST2, TXK, TYRP1, UBA6, UBASH3B, UBE2C, UBE2T, UGCG, UGT2A3, UGT2B15, UGT2B17, UGT8, ULBP2, UNC5CL, UPK1B, USH1C, USP9X, USP9Y, UTY, VEGFA, VEGFC, VEPH1, VGLL1, VGLL3, VIL1, VILL, VIM, VIP, VMP1, VNN1, VPREB3, VSIG1, VSIG2, VSIG4, VTCN1, VWDE, WASL, WDR72, WFDC1, WFDC2, WNT2, WNT5A, WT1, XCL1, XDH, XK, ZBED2, ZBTB16, ZDHHC11, ZEB2, ZFY, ZG16B, ZPLD1, ZWINT

Column: NIHMS278279-supplement-4.xls-UCSF_PDA_Metagenes_NMF-Supplementary_Table_1c; NIHMS278279-supplement-4.xls-Published_PDA_metagenes_NMF-Supplementary_Table_1d
Caption: analysis supported up to three subtypes (cophenetic coefficient >0.99; Supplementary Figs. 1, 2a and **Supplementary Tables 1**)
Genes (367): ABAT, ABCC3, ABI3BP, ACE2, ADAM9, ADGRG6, ADTRP, AGR2, AHNAK2, AIM2, AKR1C3, ALDOB, ANKRD22, ANLN, ANO1, ANPEP, ANTXR1, ANXA10, ANXA4, AP1S3, APOBEC3B, AQP3, AREG, ARL14, ARX, ATP10B, AURKA, AZGP1, BCAS1, BCAT1, BCL11A, BEX1, BEX2, BEX5, BNIP3, BTNL9, C16orf54, C19orf33, C1orf116, C6orf141, C7, CA12, CA2, CALHM6, CAPN6, CAPN8, CAV1, CCN1, CCNB1, CD24, CD55, CDC42EP5, CDCA7, CDH1, CDH17, CDKN2A, CDS1, CEACAM1, CEACAM5, CEACAM6, CEACAM7, CEL, CEMIP, CFTR, CHGA, CHGB, CHMP4C, CHRM3, CKS2, CLCA1, CLDN18, CLDN2, CLDN23, CLIC5, CLPS, CLU, COL11A1, COL12A1, COL1A1, COL3A1, COL4A3, COXFA4L3, CP, CPB1, CPS1, CRISP3, CST4, CSTA, CTRB2, CTSE, CTTN, CXCL14, CXCL3, CXCL5, CXCL8, CXCR4, CYP1B1, CYP2C18, CYP4F3, DDX3Y, DEFB1, DHRS9, DIO2, DKK1, DMBT1, DMD, DNAJC12, DPT, DSG2, DUOX2, DUSP1, ECT2, EFNA1, EGLN3, EHF, ELF3, ELOVL6, EMP1, EPB41L4B, EPN3, EPPK1, ERBB3, ERICH5, F2RL1, F5, FAM149A, FAM3B, FBXO32, FERMT1, FGFR2, FGFR3, FKBP5, FLRT3, FMO5, FN1, FOXA2, FOXQ1, FRAS1, FXYD3, GABRP, GALNT3, GAS1, GATM, GBP1, GBP3, GC, GCG, GDA, GJB2, GNAS, GP2, GPM6B, GPRC5A, GPX2, GRTP1, HEPH, HK2, HLA-DQA1, HLA-DQB1, HMMR, HOXC10, HOXC6, HPGD, HS3ST1, HS3ST3A1, HS6ST2, IAPP, ID4, IFIT3, IGF2BP3, IGFBP3, IGL, IL7R, INAVA, INS, IRX3, ISL1, ITGA2, ITGB6, ITGBL1, JCHAIN, KANK4, KCNE3, KCNJ15, KCNK1, KLF2, KLF4, KLK7, KRT14, KRT20, KRT6B, LAMC2, LCN2, LGALS4, LGR4, LIMA1, LMCD1, LNX1, LOX, LY75, LYZ, MAB21L2, MACROD2, MAL2, MAP2, MMP1, MMP12, MMP7, MPZL2, MUC1, MUC13, MUC20, MUC4, MUCL3, MYBPC1, MYO6, NAMPT, NEBL, NEUROD1, NKX2-2, NPR3, NT5E, NTN4, NUCB2, NUSAP1, OLFM4, ONECUT2, OSBPL8, PAPPA, PAX6, PBLD, PCDH7, PCDHB16, PCDHB5, PCLAF, PCSK2, PDK4, PERP, PGCKA1, PHLDA1, PHLDA2, PIGR, PLA2G1B, PLAC8, PLEKHA6, PLEKHS1, PLN, PLS1, PMAIP1, PNLIP, PNLIPRP2, POSTN, POU2AF1, POU2F3, PPP1R9A, PPP2R2C, PPY, PROM1, PROM2, PRSS2, PSCA, PTCH1, PTGS2, PTPRR, RAB27B, RALGAPA2, RASEF, RASSF6, REG1A, REG1B, REG3A, REG4, RETREG1, RHPN2, RNF128, RNF183, RPS4Y1, RRM2, S100A2, S100A6, S100P, SAMHD1, SCD, SCG5, SCIN, SCNN1A, SEMA6A, SERPINA1, SERPINA3, SFN, SFRP2, SFTA2, SGPP2, SLC12A2, SLC16A1, SLC16A7, SLC26A9, SLC2A1, SLC2A3, SLC30A8, SLC3A1, SLC4A11, SLC4A4, SLC5A3, SLC60A1, SLC6A14, SLC7A11, SLITRK6, SOD2, SORBS2, SORD, SOX7, SPINK1, SPON1, SPP1, SPRR1A, SPRR1B, SRD5A1, SRGN, SST, ST6GALNAC1, STAT1, STEAP4, STYK1, SULF1, SULT1C2, SYBU, SYNPO2, SYT13, SYTL5, TAC1, TACSTD2, TCEA3, TENT5C, TFAP2A, TFF1, TFF2, TFF3, TFPI, TFRC, TGFBR3, TM4SF1, TM4SF20, TMC5, TMEM45B, TMEM97, TMPRSS3, TMTC1, TNFRSF11A, TOB1, TOP2A, TOX3, TSPAN8, TTK, TWIST1, UGCG, UGT2B15, UNC5CL, UPK1B, VGLL3, VSIG1, VSIG2, WDR72, WNT5A, XDH, ZDHHC11, ZWINT

Column: NIHMS278279-supplement-9.xls-DWD_Std_GSE15741_microdissected-Supplementary_Table_6
Caption: while the 15 mouse lines were derived by us from genetically engineered Tp53−/− and INK4A−/−1**6**
Genes (46): AGR2, AIM2, CAPN8, CAV1, CEL, CFTR, CKS2, CLPS, CPB1, CTRB2, ELF3, ERBB3, FOXQ1, FXYD3, GP2, GPM6B, GPX2, HK2, HMMR, KRT14, LGALS4, LOX, MUC13, NT5E, PAPPA, PHLDA1, PLA2G1B, PMAIP1, PNLIP, PNLIPRP2, PRSS1, PRSS2, REG1A, REG1B, REG3A, SLC16A1, SLC2A3, SLC3A1, SLC4A4, SLC5A3, ST6GALNAC1, TFF1, TFF3, TMEM45B, TSPAN8, TWIST1
